Source: Rummagene, which extracts columns of genes from supplementary tables. Genes are given as human symbols even where the study used another organism, and not in the table's order.

Genes (12): RPS13, RPS15, RPS16, RPS17, RPS18, RPS19, RPS20, RPS21, RPS23, RPS24, RPS25, RPS26
Column: ct6c01588_si_001.pdf-1-S13

Paper: PMC13757767
